Source: Rummagene, which extracts columns of genes from supplementary tables. Genes are given as human symbols even where the study used another organism, and not in the table's order.

Genes (83): ABHD12 AFF4 APOBEC3C ARMCX3 ATP6V1G1 AVL9 BARD1 BCL6 BPNT2 BRAT1 C5orf24 CASP4 CCDC174 CCDC97 CCN1 CCNB1 CCNH CD2BP2 CENPQ CERT1 CHMP4A CKAP2 COPS9 COQ9 CTDP1 DDX56 DMXL2 FANCI FECH FER FOSL2 FYTTD1 GABPB1 HDDC2 HSPA2 KNL1 LMO7 LYRM4 MCCC1 MGST1 MRPS10 MRPS2 MYBL2 NAA30 NAPA NFYC NOAZFP NSUN6 PFN2 POLD2 POLDIP3 RND3 RPF1 RPS29 RREB1 RRP36 SEC61A1 SIL1 SMN1 SUMO1 TAF7 TBL1X TEAD4 TMED5 TMEM41B TP53 TP53RK TST UAP1 UBLCP1 UCK2 UQCC1 VMA22 WDR12 WDR4 WDR59 XPO6 YAF2 ZCCHC9 ZFP36L2 ZMIZ1 ZSCAN18 ZXDC
Column: elife-88799-supp2.xlsx-Common_enriched_and_depleted-NCBI_Gene
Caption: depleted proteins in both drug treatments. The full list of proteins is provided in **Supplementary file 2**  List of nuclear proteins selectively enriched and depleted in cells treated with CDK inhibitors.QPROT statistics for all identified proteins are also provided

Genes (187): ABHD12 ACTN4 AFF4 AMOTL2 ANO2 ANXA6 AP3S1 APOBEC3C ARID5B ARMCX3 ATP6V1G1 ATXN3 AVL9 BARD1 BCKDK BCL6 BMAL1 BPNT2 BRAT1 C5orf24 CAMK2G CASP4 CCDC174 CCDC25 CCDC47 CCDC97 CCN1 CCNB1 CCNH CD2BP2 CD9 CDC42BPA CENPQ CERT1 CHMP4A CHSY1 CKAP2 COMMD1 COMMD4 COPS5 COPS9 COQ9 CROT CTDP1 CWC27 CYB5R1 DDX56 DHCR24 DMXL2 DTX2 EMSY ENY2 ETV1 EXOSC9 FAM171A1 FANCI FECH FER FMR1 FOSL2 FSAF1 FYTTD1 GABPA GABPB1 GIGYF1 GPHN GTF2H2 GYG1 HDDC2 HELZ2 HSPA2 HSPE1-MOB4 INHBA IRGQ ISG20L2 KLHL7 KNL1 LEF1 LGALS8 LMO7 LYRM4 MCCC1 MGST1 MPG MPI MRPS10 MRPS2 MTERF3 MYBL2 NAA20 NAA30 NAB2 NAGA NAPA NCK1 NDUFA8 NDUFS1 NFYC NOAZFP NOL10 NOSIP NPHP4 NR2C2AP NSUN4 NSUN6 NT5C NUP58 PATZ1 PDK1 PDPR PFN2 POLD2 POLDIP3 PRXL2C PSMG1 PTMA PTPRE RALGAPA1 RBM14-RBM4 RGPD3 RGPD8 RHEB RND3 RPF1 RPL37 RPL7L1 RPRD1A RPS29 RREB1 RRP36 RSF1 SAMD4B SAR1B SATB1 SEC61A1 SELENOM SIL1 SLX9 SMN1 SMYD5 SOAT1 SOX9 SUMO1 TAF7 TBL1X TEAD4 TEX264 TIA1 TINF2 TM9SF4 TMED4 TMED5 TMED7-TICAM2 TMED9 TMEM41B TOE1 TP53 TP53RK TPD52L2 TST TTC17 TWSG1 UAP1 UBLCP1 UCK2 UQCC1 UTP11 VMA22 WDR12 WDR4 WDR59 WDR70 XPO6 YAF2 ZBED4 ZCCHC9 ZFP36L1 ZFP36L2 ZMIZ1 ZNF121 ZNF426 ZNF646 ZNF8 ZRANB2 ZSCAN18 ZXDC ZYG11B
Column: elife-88799-supp2.xlsx-Flavopiridol_FDR_0_05-NCBI_Gene

Genes (180): ABHD12 AFF4 AHCYL2 AKAP8L APOBEC3C ARHGEF18 ARMC6 ARMCX3 ARPC5L ATP5PO ATP6V1G1 AVL9 BARD1 BCL6 BICC1 BPNT2 BRAT1 C1orf198 C5orf22 C5orf24 CASP4 CCDC174 CCDC71L CCDC97 CCN1 CCNB1 CCNH CCNL1 CD2BP2 CDC20 CDR2L CEBPB CENPQ CERT1 CHMP4A CHST14 CKAP2 CLCC1 CLP1 CNPY4 COPS9 COQ9 CRBN CTDP1 CWC15 DCUN1D4 DDX11 DDX56 DEGS1 DENND2A DHPS DMXL2 DNAJB12 DOP1A DOT1L DYNLT3 EPS15 ERCC1 ETS1 EVL FANCI FBXL6 FBXO11 FECH FER FOSL2 FRG1 FYTTD1 GABPB1 GINS2 GLMP GPHRB GTF2A2 HDDC2 HEATR3 HIF1AN HMOX1 HSPA2 KNL1 LIMK1 LMO7 LYRM4 M6PR MAD2L1BP MANEAL MAP4K4 MCCC1 MED31 METTL3 MGAT2 MGST1 MIX23 MROH1 MRPL24 MRPS10 MRPS2 MRPS21 MTIF3 MYBL2 NAA30 NAE1 NAPA NFYC NME1 NOAZFP NRDE2 NSUN6 OBSL1 PBDC1 PFN2 PLEKHA6 POLD2 POLDIP3 POLR3B POLR3G PTPN2 RICTOR RNASEH2A RND3 RPF1 RPS29 RREB1 RRP36 RSRC1 SAV1 SCARF2 SEC61A1 SENP5 SEPSECS SETMAR SH3D19 SIL1 SIRAL1 SLC30A7 SMARCAL1 SMG1 SMN1 SRXN1 SUMO1 TAF7 TBL1X TCEA2 TEAD4 TMED5 TMEM214 TMEM41B TNFAIP2 TOM1L2 TOP3A TP53 TP53RK TRMT10C TRMT2A TRMU TST TUT1 UAP1 UBLCP1 UCK2 UQCC1 USP28 USP36 VMA22 WDR12 WDR4 WDR59 XPO6 YAF2 YIPF6 YTHDC2 ZBTB33 ZCCHC9 ZFP36L2 ZMAT3 ZMIZ1 ZNF217 ZNF622 ZNF791 ZSCAN18 ZXDC
Column: elife-88799-supp2.xlsx-AZD4573_FDR_0_05-NCBI_Gene

Genes (148): AAGAB ABCF1 ABL2 ABLIM3 AFDN AHNAK AKAP12 AKAP8 ANKRD11 ARHGAP35 ASXL2 ATRX BAIAP2L1 BCL10 CAP1 CAVIN1 CBX8 CCAR2 CCDC86 CCDC88A CCNL1 CCNYL1 CDC42EP1 CDC42EP3 CDK12 CEP170 CGGBP1 CHAMP1 CHD4 CHD8 CLASP1 CLIP1 CTNNA1 CWC25 DDX21 DDX54 DNAJC2 EEF1D EIF5B ELL2 EPRS1 FILIP1L FOXC2 FRMD6 G3BP1 GSK3B HNRNPA2B1 HNRNPA3 HNRNPD HNRNPU HSP90AB1 HTATSF1 ILF3 JUNB KDM3A KHSRP KIAA0753 KIAA1671 KLF2 KLF3 LARP7 LEMD3 LEO1 LIMA1 LIMCH1 LMO7 LRRFIP2 MAP1B MATR3 MEPCE MET MICALL1 MKI67 MPDZ MYL6 NBAS NCOR2 NEMF NFIB NIBAN2 NIFK NOM1 NPM1 PAXBP1 PCYT1A PDAP1 PDS5B PELP1 PEX19 PHF8 POLR2A POP1 POU2F1 PPIP5K2 PPP4R2 PRCC PRDM2 PRKDC PSIP1 PTPN14 PURB PWP1 RABL6 RBM25 RBM33 RCC2 RPL22L1 SDAD1 SEPTIN9 SETD2 SF3B1 SHB SMARCC2 SMG1 SMG9 SON SRRM2 STAG2 STRAP SUPT6H SVIL TASOR TCF7L2 TCOF1 TFPT TGFB1I1 THRAP3 TJP2 TMPO TP53BP1 UBAP2L UTP14A UTP20 VIM VPS4A WASHC2A WDR44 WDR55 WRAP53 XRCC1 ZBTB38 ZBTB7A ZC3HAV1 ZEB2 ZHX3 ZKSCAN8 ZMYND8 ZNF768
Column: elife-88799-supp3.xlsx-Differentially_phosphorylated-NCBI_Gene
Caption: are highlighted in green. The full list of phosphopeptides with sites is provided in **Supplementary file 3**  List of differentially phosphorylated nuclear proteins in cells treated with CDK inhibitors.The complete list of phosphopeptides with sites is also provided

Genes (147): AAGAB ABCF1 ABL2 ABLIM3 AFDN AHNAK AKAP12 AKAP8 ANKRD11 ARHGAP35 ASXL2 ATRX BAIAP2L1 BCL10 CAVIN1 CBX8 CCAR2 CCDC86 CCDC88A CCNL1 CCNYL1 CDC42EP1 CDC42EP3 CDK12 CEP170 CGGBP1 CHAMP1 CHD4 CHD8 CLASP1 CLIP1 CTNNA1 CWC25 DDX21 DDX54 DNAJC2 EEF1D EIF5B ELL2 EPRS1 FILIP1L FOXC2 FRMD6 G3BP1 GSK3B HNRNPA2B1 HNRNPA3 HNRNPD HNRNPU HSP90AB1 HTATSF1 ILF3 JUNB KDM3A KHSRP KIAA0753 KIAA1671 KLF2 KLF3 LARP7 LEMD3 LEO1 LIMA1 LIMCH1 LMO7 LRRFIP2 MAP1B MATR3 MEPCE MET MICALL1 MKI67 MPDZ MYL6 NBAS NCOR2 NEMF NFIB NIBAN2 NIFK NOM1 NPM1 PAXBP1 PCYT1A PDAP1 PDS5B PELP1 PEX19 PHF8 POLR2A POP1 POU2F1 PPIP5K2 PPP4R2 PRCC PRDM2 PRKDC PSIP1 PTPN14 PURB PWP1 RABL6 RBM25 RBM33 RCC2 RPL22L1 SDAD1 SEPTIN9 SETD2 SF3B1 SHB SMARCC2 SMG1 SMG9 SON SRRM2 STAG2 STRAP SUPT6H SVIL TASOR TCF7L2 TCOF1 TFPT TGFB1I1 THRAP3 TJP2 TMPO TP53BP1 UBAP2L UTP14A UTP20 VIM VPS4A WASHC2A WDR44 WDR55 WRAP53 XRCC1 ZBTB38 ZBTB7A ZC3HAV1 ZEB2 ZHX3 ZKSCAN8 ZMYND8 ZNF768
Column: elife-88799-supp3.xlsx-Differentially_phos_with_sites-Gene

Genes (5): AFF4 ARID5B MAP4K4 RALGAPA1 RREB1
Column: elife-88799-supp3.xlsx-Differentially_phos_with_sites-Excluded_for_dNSAF_FC_FDR_0_05

Paper: PMC10723795
